Paper: PMC7852051
Source: Rummagene, which extracts columns of genes from supplementary tables. Genes are given as human symbols even where the study used another organism, and not in the table's order.

Column: 11063_2021_Article_10425.pdf-2-DHF_HD; 11063_2021_Article_10425.nxml--DHF_HD
Caption: with nonlinear kernel (Table 1) with varying distance metrics. In Tables 1, 2 and **3**  Detailed structure of clusters formation with df (types) class labels for model/s with different parameter settings in multiple iterations (interpret)C2C3C8C12C18C4C5C6C7C11C16C20C9
Genes (8): C4A C3 C6 PLAC8 C7 C12orf57 BBS9 C2

Column: 11063_2021_Article_10425.pdf-2-DHF_Leak; 11063_2021_Article_10425.nxml--DHF_Leak
Genes (8): C2 C4A C5 C3 C6 C9 C7 BBS9
